Gene lists read by software from the paper's tables and supplementary files (Rummagene). Names were converted to human gene symbols, whatever the organism studied; row order is not kept.

Genes (271): ABCG2, ACE, ACKR1, ADGRE2, ALCAM, ANPEP, ATP1B3, B3GAT1, BMPR1A, BSG, BST1, BST2, BTLA, C5AR1, CA9, CCR1, CCR2, CCR3, CCR4, CCR5, CCR6, CCR7, CCR8, CCR9, CD101, CD109, CD14, CD151, CD160, CD163, CD164, CD177, CD180, CD19, CD2, CD200, CD207, CD209, CD22, CD226, CD24, CD244, CD27, CD274, CD276, CD28, CD33, CD34, CD36, CD37, CD38, CD4, CD40, CD40LG, CD44, CD46, CD47, CD48, CD5, CD52, CD53, CD55, CD58, CD59, CD6, CD63, CD69, CD7, CD70, CD72, CD74, CD80, CD81, CD82, CD83, CD84, CD86, CD8A, CD9, CD93, CD96, CD99, CDCP1, CDH1, CDH11, CDH2, CDH3, CDH5, CDH6, CEACAM5, CEACAM6, CEACAM8, CLEC10A, CLEC4A, CLEC4C, CLEC4M, CR1, CR2, CRTAM, CSF1R, CSF2RA, CSF2RB, CSF3R, CTLA4, CXCR1, CXCR3, CXCR4, CXCR5, CXCR6, DDR1, DPP4, ENPEP, ENPP3, ENTPD1, ERBB2, F11R, F3, FAS, FASLG, FCAMR, FCAR, FCER2, FCGR1A, FCGR3B, FCRL5, FGFR2, FGFR3, FGFR4, FLT3, FUT4, FZD4, GP9, GYPA, ICAM1, ICAM2, ICAM3, ICOS, ICOSLG, IFNGR1, IGF1R, IGF2R, IL12RB1, IL15RA, IL17RA, IL18R1, IL18RAP, IL1R2, IL2RB, IL2RG, IL3RA, IL4R, IL5RA, IL6R, IL6ST, IL7R, IL9R, INSR, ITGA1, ITGA5, ITGA6, ITGAE, ITGB1, ITGB2, ITGB3, ITGB4, ITGB7, JAG1, KDR, KIR2DS1, KIT, KLRB1, KLRC2, KLRD1, KLRK1, L1CAM, LAG3, LAIR1, LAMP1, LAMP2, LAMP3, LEPR, LIFR, LILRA4, LRP1, LTBR, LY9, MCAM, MME, MPL, MRC1, MS4A1, MSR1, MST1R, MUC1, NCAM1, NCR1, NCR2, NCR3, NECTIN1, NECTIN2, NGFR, NRP1, NT5E, PDCD1, PDCD1LG2, PECAM1, PLAUR, PRNP, PROM1, PTGDR2, PTPRC, PTPRJ, PVR, S1PR1, SDC1, SDC2, SELE, SELL, SELP, SELPLG, SEMA4D, SEMA7A, SIGLEC1, SIGLEC5, SIGLEC7, SIRPB1, SIRPG, SLAMF1, SLAMF6, SLAMF7, SLC44A1, SPN, TFRC, THBD, THY1, TLR1, TLR10, TLR2, TLR3, TLR4, TLR6, TLR8, TLR9, TNFRSF10A, TNFRSF10B, TNFRSF10C, TNFRSF10D, TNFRSF13B, TNFRSF13C, TNFRSF14, TNFRSF17, TNFRSF18, TNFRSF1A, TNFRSF1B, TNFRSF21, TNFRSF4, TNFRSF8, TNFRSF9, TNFSF10, TNFSF11, TNFSF13, TNFSF13B, TNFSF14, TNFSF4, TNFSF8, TNFSF9, TPBG, TREM1, TSPAN7, VCAM1, VPREB1
Column: crc-22-0403-s13.xlsx-Sheet1-Antibody
Caption: evaluate the expression of 368 surface antigens by flow cytometry to identify such markers (**Supplementary Table S1**)  Cell surface profiling data of mutant and non-mutant desmoid tumor-derived colonies. Name of the sample indicates the mutation status (mutant (MUT) or wildtype (WT)) of the pooled colonies and the genotype (T41A or S45F) of the original primary sample  Click here for additional data file

Genes (11): ANGPT1, AXIN2, CCL2, CHI3L1, CXCL12, DKK1, HPRT1, IGFBP3, PDPN, PTX3, THBS1
Column: crc-22-0403-s17.docx-0-Target_Gene
Caption: Mix (Applied Biosystems, 4472919) as per the manufacturer's instructions in 25 μL reaction volume. **Supplementary Table S5**  Primers used in real-time quantitative PCR experiments  Click here for additional data file

Paper: PMC10128091
